Gene lists read by software from the paper's tables and supplementary files (Rummagene). Names were converted to human gene symbols, whatever the organism studied; row order is not kept.

Genes (853): ABCB4, ABCC3, ABCG1, ABHD11, ACKR3, ADA, ADAM28, ADAM8, ADAMDEC1, ADAMTSL4, ADAT2, ADCY7, ADGRB3, ADIG, ADM, ADORA2B, ADORA3, AEN, AGAP3, AHNAK2, AICDA, AIF1, AKAP8L, ALCAM, ALDOC, ALOX5, ANGPT2, ANGPTL4, ANLN, ANO4, ANTXR1, ANXA4, APBB1IP, APOBEC3B, APOBEC3G, APOC1, APOC2, AQP9, ARFGAP1, ARHGAP22, ARHGAP26, ARHGAP27, ARHGAP30, ARHGAP45, ARHGAP9, ARHGEF39, ARL10, ARL11, ARL4C, ASB2, ASPH, ASPHD1, ASPM, ATM, ATP8B3, AURKA, AXDND1, BCL2A1, BEST3, BET1L, BHLHE41, BIN2, BIRC3, BIRC5, BIVM, BLTP1, BMAL2, BMP1, BMP2K, BRCA1, BRCA2, BRIP1, BTBD16, BTK, BTN3A2, BUB1, C14orf39, C1QA, C1QB, C1QC, C1RL, C1orf162, C3, C3orf38, C3orf80, C4A, C5orf15, C5orf46, CA9, CABYR, CACNA1G, CACNA2D4, CADM2, CALHM6, CAMK1D, CAPZA2, CARS1, CASP1, CAV1, CAV2, CAVIN3, CAVIN4, CCDC141, CCDC171, CCDC88A, CCL18, CCL20, CCL5, CCNA2, CCNB2, CCND1, CCND2, CCNE2, CCR5, CD163, CD1D, CD2, CD207, CD244, CD300A, CD300LF, CD36, CD37, CD38, CD3D, CD48, CD52, CD53, CD6, CD80, CD84, CD86, CD8A, CD8B, CD96, CDC25C, CDC45, CDCA2, CDCA7, CDCA8, CDH13, CDH23, CDH4, CDH6, CDHR1, CDK1, CDKL3, CDKN2A, CDKN2B, CDKN3, CDT1, CEACAM7, CELF4, CENPA, CENPE, CENPF, CENPK, CENPM, CENPN, CEP128, CEP55, CEP57L1, CEP89, CES4A, CFAP157, CFAP20DC, CFAP410, CFAP96, CFB, CGAS, CGREF1, CHML, CHPF2, CHST11, CHST15, CHSY3, CLCA2, CLEC10A, CLEC12A, CLEC2B, CLEC2D, CLEC5A, CLEC7A, CMC4, CNNM4, CNTLN, CNTNAP3, CNTNAP4, COG6, COL1A1, COL1A2, COL23A1, COL5A3, COL8A1, COL8A2, CORO1A, CORO7, COXFA4L2, COXFA4L3, CP, CPA6, CREB5, CREG2, CRISP1, CRTAM, CSF2RA, CSPG4, CST11, CST3, CST7, CSTA, CTHRC1, CTLA4, CTSS, CWF19L1, CX3CR1, CXCL10, CXCL11, CXCL13, CXCL5, CXCL9, CXCR4, CXCR6, CYP19A1, CYP2J2, CYRIA, CYSLTR1, DCAF4L1, DCAF4L2, DCTN4, DDB2, DDX19B, DEPDC1, DESI2, DGKA, DIAPH1, DIAPH2, DIRAS2, DISP2, DLGAP5, DNAAF19, DNAH11, DNAJC21, DNM2, DOC2A, DOCK10, DOCK2, DPEP2, DPP10, DRC2, DSEL, DTL, DTX3L, DUSP4, E2F8, EAF2, EBF2, EFCAB3, EFNA3, EGFR, EGLN3, EHBP1L1, EHD2, ELAPOR1, ELAVL2, ELF4, ELK4, EME2, EMILIN2, ENO2, ENPP3, ENTHD1, ENTPD1, EOMES, EPB41, EPB41L4A, ERAP2, ERCC6L2, ERO1A, ESCO2, ESM1, ESR1, EVI2A, EVI2B, EXO1, EXOC5, EZR, F12, FAAP100, FABP5, FABP6, FABP7, FAM209A, FAM228A, FANCE, FANCI, FAP, FAS, FBLN2, FBXL13, FBXO11, FBXO16, FBXO39, FBXO4, FBXO41, FCER1G, FCF1, FCGR1A, FCGR2A, FCGR2B, FCGR2C, FCGR3A, FCMR, FDXR, FFAR4, FGD6, FGF14, FKBP10, FKBP11, FLG, FLT1, FMNL1, FOXM1, FPR3, FRS3, FYB1, G3BP1, GABBR1, GAL3ST1, GAPT, GAS2L3, GATM, GBP5, GCSAM, GEN1, GGTA1, GIMAP2, GINS2, GIT2, GJA1, GJC1, GM2A, GNLY, GNRH1, GPER1, GPR132, GPR183, GPR19, GPR37, GPR65, GRAMD4, GRM8, GTSE1, GYPE, GZMA, GZMB, GZMH, GZMK, H2AC11, H2AC17, H2AC7, H3C1, H4C6, H6PD, HAPLN1, HAVCR1, HAVCR2, HCRT, HECA, HECTD2, HERC1, HERC4, HIGD1B, HILPDA, HK2, HLA-C, HLA-DOB, HLA-DPA1, HLA-DQA1, HLA-DQB1, HLA-DRB1, HLA-F, HLA-G, HMOX1, HSP90B1, HSPB8, HTATIP2, HTRA4, HYDIN, IDO1, IDS, IFI16, IFNA7, IFNA8, IGF2BP3, IGFBP3, IGH, IGK, IGSF6, IKBIP, IKZF1, IKZF3, IL10, IL10RA, IL12B, IL18RAP, IL21R, IL2RB, IL4I1, IL6R, IL7R, INF2, INHBB, INPP5D, IRX3, ISG20, ISY1, ITGA4, ITGAL, ITGB1, ITGB2, ITK, ITPKB, JADE2, JAKMIP1, JCHAIN, JMJD4, KCNE4, KCNK3, KCNMA1, KCTD4, KDELR3, KIAA0930, KIF11, KIF14, KIF20A, KIR2DL4, KISS1R, KLHDC4, KLHL29, KLHL6, KLRC3, KLRD1, KNL1, KRR1, KSR1, KXD1, LAG3, LAMA4, LAPTM5, LAT2, LCK, LCP2, LCTL, LEPR, LGALS1, LGALSL, LILRB1, LILRB2, LILRB3, LIMD2, LIN28A, LLPH, LMNB2, LOC100533997, LOX, LOXL2, LPCAT1, LRP2BP, LRP8, LRRC20, LRRC23, LRRC25, LRRC31, LRRK2, LTB4R, LY9, LY96, LYZ, MAP3K12, MAP3K13, MAP3K7CL, MAP4K1, MAP7D2, MBLAC2, MCAM, MCEMP1, MCF2L, MCM10, MCM4, MCM6, MCMDC2, MCOLN2, MCTP2, MDM2, MEGF10, MEGF6, MELK, MET, MFAP3, MFNG, MGARP, MICALL2, MIS18BP1, MKI67, MMAA, MND1, MNDA, MOBP, MPEG1, MPO, MS4A1, MS4A14, MS4A4A, MS4A6A, MS4A7, MSR1, MSTN, MTFR2, MTHFD2, MTHFSD, MYBL1, MYO3A, MYO9B, MZT1, NADSYN1, NBPF4, NCAPG, NCAPH, NCF1, NCKAP1L, NCOR2, NEK2, NEK6, NETO2, NEUROD2, NINJ2, NKG7, NLGN1, NLRC3, NLRC4, NLRP1, NLRP3, NNMT, NOD1, NOD2, NOL3, NPTX2, NR5A2, NRBP1, NRP2, NRTN, NSFL1C, NSUN4, NUDT1, NUF2, NUP50, NUP93, NUSAP1, NVL, OAZ3, OIT3, OLFML2B, OR2L2, OR5H1, OSR1, OTULIN, P2RX7, P2RY10, P2RY13, P4HA1, P4HA3, PACSIN2, PAG1, PAQR4, PARD3, PARPBP, PARVG, PAX9, PCCA, PCDH17, PCED1B, PCLAF, PCSK5, PCSK6, PDE6B, PDK1, PFKFB4, PFKP, PGBD5, PGF, PHF19, PHKA2, PHLDB2, PIAS2, PIEZO2, PIK3CG, PIK3R4, PIK3R5, PIMREG, PKIB, PLA2G7, PLAC8, PLEK, PLEKHF1, PLEKHG2, PLIN2, PLK2, PLOD2, PLXNC1, PMEPA1, PML, PNMA2, PNPLA5, POF1B, POLQ, POLR3G, POMK, POSTN, POU3F1, POU5F1B, PPAN, PPDPFL, PPFIA4, PPIL2, PPOX, PRAC1, PRAME, PRDM1, PRELID2, PRF1, PRKCB, PRKD3, PROS1, PRPF18, PRR11, PSG3, PSMB8, PSMB9, PTAFR, PTHLH, PTPN22, PTPRC, PTPRCAP, PTPRR, PUS10, PYCARD, PYGL, QRFPR, QSER1, QTGAL, RAB3IP, RAB5A, RAB7B, RAC2, RAD54B, RASSF2, RASSF4, RBAK, RBBP9, RBM46, RGS1, RHBDL2, RHOH, RIN3, RNASE6, RNASET2, RNF144B, RNF187, RNF217, RNFT2, RPL22L1, RPS2, RRBP1, RRM2, RRP12, RSPH9, RSPO2, RTKN2, S1PR5, SAMD14, SAMD4A, SAMD8, SAMHD1, SAP30, SCARB1, SCD, SCPEP1, SDC3, SEC16B, SEL1L3, SELPLG, SEMA5B, SEMA6A, SEZ6L2, SFT2D3, SH2D1A, SHMT2, SIGLEC1, SIGLEC10, SIGLEC8, SIPA1L2, SIRPB1, SIRPB2, SIRPG, SLA, SLAMF7, SLAMF8, SLC15A4, SLC16A1, SLC17A3, SLC17A4, SLC1A3, SLC1A4, SLC29A4, SLC30A10, SLC35G2, SLC4A5, SLC6A3, SLC7A11, SLC9A9, SLC9C2, SLCO1C1, SLFN11, SLFN13, SMC6, SNX19, SNX31, SNX5, SOX11, SP140L, SPAG4, SPATA18, SPATA22, SPATA6L, SPATS2L, SPDEF, SPON1, SPRED1, SRGAP2, SRMS, ST8SIA1, ST8SIA4, STAMBPL1, STC2, STK10, STK32A, SYCP3, SYTL3, TAGAP, TAP1, TAS2R41, TBCEL, TBX18, TCERG1, TEAD4, TEN1, TENM1, TEX11, TEX15, TGFA, TGFBI, TGFBRAP1, TIGIT, TIMM17A, TIMP1, TK1, TLCD2, TLCD3A, TLR10, TLR2, TLR3, TLR7, TLR8, TMC8, TMCC1, TMEM140, TMEM44, TMEM45A, TMEM91, TMLHE, TNFAIP6, TNFRSF25, TNFRSF4, TNFSF11, TNFSF13B, TNFSF8, TNIP3, TOP2A, TPBG, TPRG1, TPX2, TRAF2, TRAF3IP3, TRAPPC11, TRAPPC3L, TREM2, TRIB3, TRIM14, TRIM15, TRIM36, TRIM9, TRMT1, TRNAU1AP, TRPA1, TRPC3, TRPC4, TSHR, TTC29, TTK, TTLL4, TYMP, TYMS, TYROBP, UBE2H, UBE2W, UCN3, UHRF1, UNC5A, USE1, USP5, USP7, VASH1, VAV1, VCAM1, VCAN, VEGFA, VIM, VMA21, VNN2, VSIG1, VSIG10L, VWA1, VWCE, VWF, XCL1, YPEL4, ZAP70, ZBTB43, ZC3HAV1L, ZDHHC17, ZEB2, ZFR2, ZMAT4, ZNF395, ZNF474, ZNF597, ZNF616, ZNF668, ZNF674, ZNF79, ZNF8, ZNF865
Column: mmc5.xlsx-Top_1000_regulated_genes-Top_1000_up-regulated_and_1000_down-regulated_genes_at_GSE14994_GSE11151_GSE15641_GSE6344_and_GSE781_database

Genes (696): ABAT, ABCG8, ABHD14A, ABHD14A-ACY1, ABHD17C, ACOT12, ACOT6, ACOX2, ACP3, ACSF2, ADAD2, ADH1C, ADH6, AFAP1L2, AFM, AGR3, AGTR1, AGXT, AIF1L, AKAIN1, ALDH1A2, ALDH4A1, ALX1, AMER1, AMPH, ANGPTL1, ANGPTL3, ANK2, ANKRD2, ANO5, ANXA3, ANXA9, AP1M2, APCDD1L, APELA, APOD, AQP2, AQP6, AQP7, ARC, ARL4D, ARMH4, ARNT2, ASB15, ASCL3, ASIP, ASPDH, ASPNAT, ASS1, ATP12A, ATP1A1, ATP6V0A4, ATP6V0D2, ATP6V1C2, ATP6V1G3, BDKRB2, BEX1, BIK, BMP4, BMPR1B, BRDT, BSND, BTG2, BTN1A1, C12orf56, C14orf132, C16orf89, C19orf73, C19orf84, C1orf116, C1orf226, C2orf15, C7, C8A, CA10, CA5A, CABCOCO1, CABP2, CALB1, CALCB, CALML5, CAPN3, CAPN6, CAPSL, CAPZA3, CASQ2, CATSPERD, CBLN2, CCDC160, CCDC177, CCDC181, CCDC185, CCDC42, CCDC8, CCER1, CCL11, CCL24, CCN1, CCN2, CCSER1, CCT8L2, CDC14C, CDH16, CDH3, CDH9, CEL, CFAP299, CFAP45, CH25H, CHAC1, CHD5, CHGB, CHL1, CHODL, CHRDL1, CKM, CKMT1A, CKMT2, CLCA1, CLCA4, CLCNKA, CLCNKB, CLDN16, CLDN17, CLDN19, CLDN8, CLNK, CLUL1, CNDP1, CNKSR1, CNN1, CNTN3, CNTN6, CORO2B, CPAMD8, CPN2, CRHBP, CRIPTO, CRISP2, CRISP3, CRYAA, CRYGC, CSDC2, CST5, CTXN3, CWH43, CXorf58, CYFIP2, CYP11A1, CYP1A1, CYP24A1, CYP27B1, CYP27C1, CYP2E1, CYP4F2, CYP4F3, CYP8B1, DACH1, DACT2, DAO, DCXR, DDN, DDX25, DEFB1, DEGS2, DGCR6L, DHDH, DHRS11, DIO1, DLX3, DMKN, DMRT2, DNASE1L2, DNER, DNMT3L, DOC2B, DPEP1, DPPA3, DPT, DTX1, DUOX2, DUSP2, DUSP26, DUSP9, ECRG4, EDN2, EFHD1, EGF, EGFL6, EGR3, EHF, ELF5, EMX1, ENAM, ENDOU, ENPP6, EPCAM, EPHX2, EPN3, EPYC, ERICH4, ERMP1, ERP27, ERVFRD-1, ERVMER34-1, ESRP1, ESRRG, ETNPPL, EVPL, F3, FABP1, FAM131B, FAM151A, FAM169A, FAM171A1, FAM3B, FAM43B, FAM9C, FBLN5, FBN3, FBP1, FBXO43, FGF1, FGF10, FGF9, FIGLA, FLRT1, FLYWCH2, FMO5, FOLR3, FOS, FOXA3, FOXC1, FOXD4, FOXI1, FREM1, FRMD7, FSIP2, FSTL5, FUT3, FXYD4, FYB2, G6PC1, GABRA2, GABRB1, GABRP, GADL1, GAL3ST3, GALNT17, GARIN5A, GAS2, GATA3, GC, GCGR, GCM1, GDF2, GGT5, GGT6, GJA8, GJB4, GLDC, GMPR, GNMT, GPC5, GPD1L, GPIHBP1, GPM6B, GPR143, GPR25, GPR62, GRB14, GRHL2, GRID2, GRIK4, GRIP2, GRK7, GSTM3, GSTO2, H2BW2, HAO1, HAO2, HBA1, HCRTR2, HEPACAM2, HMX1, HOGA1, HOXA2, HOXB8, HOXD8, HPD, HPGD, HPR, HRG, HS3ST3A1, HS3ST6, HS6ST2, HSD11B2, HSPA2, HSPB9, HTR1A, HYAL1, HYAL3, IDI2, IFNK, IFNW1, IGF2, IGFBP2, IGSF11, IGSF5, IL27, INPP5J, INSC, IQCF2, IRX1, ITLN1, IYD, KANK4, KCNE1, KCNJ1, KCNJ10, KCNJ13, KCNK13, KCNK16, KCNMB2, KDF1, KIAA1210, KL, KLHL13, KLHL3, KLK1, KLK6, KLRG2, KNG1, KRT14, KRT16, KRT23, KRTAP19-3, KRTAP4-11, LAD1, LCN1, LCN12, LDHD, LGALS7, LGI2, LGR5, LGSN, LHFPL5, LHX1, LIPH, LIX1, LMTK3, LPA, LPL, LRRC19, LRRC2, LRRN1, LRRN2, LSMEM2, LUZP2, LVRN, LYPD6B, LZTS3, MAB21L4, MAGEB6, MAL, MAL2, MALRD1, MARVELD2, MAS1, MDGA2, MEST, MFAP4, MIOX, MOGAT1, MPC1, MPPED2, MRAP2, MRGPRF, MRLN, MROH8, MRPS6, MT1E, MT1F, MT1G, MT1H, MT1HL1, MT1M, MTTP, MTURN, MUC13, MUC15, MXRA5, MYH8, MYL1, MYO18B, MYO3B, NAALADL2, NACAD, NAP1L2, NAT2, NDNF, NECAB1, NECTIN4, NEUROD6, NINL, NKX2-2, NLRP2, NPHS1, NPHS2, NPNT, NPY, NPY1R, NR0B2, NR3C2, NR4A2, NR5A1, NRG4, NRK, NTS, NUDT11, NXPH1, OCLN, ODAM, ODAPH, OGDHL, OGN, OLFM4, OLIG1, OR10A4, OR1D5, OR8B2, OTOGL, OVOL1, OVOL2, OXCT1, OXGR1, PAGE4, PAK6, PALM3, PANX3, PATE1, PC, PCDHB5, PCDHGB6, PCK1, PCK2, PCP4, PCSK1N, PDCL2, PDE10A, PEPD, PGAM2, PHYHD1, PHYHIP, PIK3C2G, PIPOX, PLAC1, PLAU, PLCD4, PLCL1, PLCXD3, PLEKHG7, PLG, PLIN1, PLIN4, PLPP4, PMFBP1, PMP2, PNLIP, PNPLA3, POU1F1, PPARGC1A, PPBP, PPM1E, PPP1R1A, PPP1R36, PRAMEF1, PRKAR2B, PROC, PROK2, PROM1, PROZ, PRR15, PRR15L, PRR18, PRR35, PRRG2, PRSS35, PRSS8, PRTN3, PSAT1, PSCA, PTGDS, PTH1R, PTPRD, PTPRT, PVALB, RAB25, RAB4B, RALYL, RANBP3L, RASD1, RASL10A, RASSF10, RBMY1A1, RBP3, RBP4, RD3, RDH12, REEP2, REEP6, RENBP, RERGL, REXO1, RHBG, RHCG, RNF150, RNF182, RNF212B, RNF39, RNF43, RPRM, RPRML, RSPO3, RYR1, S100A2, SAMD12, SCGB1A1, SCGB1D2, SCGB2A1, SCGB3A2, SCIN, SCN3A, SCNN1B, SCP2D1, SELENBP1, SEMA3E, SEMA3G, SERPINA5, SERPINA9, SFTA2, SGCZ, SGIP1, SH3GL2, SHISA2, SHISA3, SHISA6, SIAH3, SIM1, SIM2, SIX4, SLC12A1, SLC12A3, SLC13A1, SLC13A2, SLC13A3, SLC14A1, SLC16A10, SLC16A5, SLC16A7, SLC16A9, SLC17A8, SLC19A2, SLC22A12, SLC22A13, SLC22A6, SLC22A8, SLC23A1, SLC26A4, SLC28A2, SLC2A12, SLC2A4, SLC30A2, SLC32A1, SLC34A1, SLC39A2, SLC44A4, SLC47A2, SLC4A1, SLC51B, SLC5A11, SLC5A2, SLC60A1, SLC6A18, SLC6A19, SLC7A13, SLC7A8, SLIT2, SLITRK1, SMIM22, SMIM24, SMIM5, SORCS2, SOST, SOSTDC1, SOWAHA, SOX21, SPATA12, SPATA31C2, SPATA31G1, SPATC1, SPG7, SPINK4, SPMAP1, SPMIP6, SPTBN2, SSUH2, ST6GALNAC2, STAP1, STK31, STX19, SUCNR1, SUSD2, SUSD4, SVOPL, SYNDIG1L, SYNE4, SYNGR3, SYNPR, SYT2, TAGLN3, TBC1D24, TBL1Y, TBX20, TBX22, TCEAL2, TCF21, TCF24, TCIM, TEK, TEKT1, TENT5B, TEX26, TEX36, TEX47, TFAP2B, TFAP2D, TFCP2L1, TH, THSD7B, TIPE3, TLDC2, TLX3, TM4SF20, TM7SF2, TMC4, TMEM132E, TMEM178A, TMEM207, TMEM213, TMEM238, TMEM38A, TMEM45B, TMEM52B, TMEM61, TMEM72, TMPRSS4, TNMD, TNNC1, TNNI1, TOX3, TPO, TREH, TRIM17, TSPAN33, TSPAN8, TTC36, TTYH1, TUBAL3, TUBB2B, TYRP1, UBE2QL1, UGT8, ULBP3, UMOD, UMODL1, UNC5D, UPP2, VANGL2, VAT1L, VSNL1, VTCN1, WIF1, WNK4, WNT1, WNT7A, XKR4, XPNPEP2, ZBTB7C, ZNF257, ZNF385B, ZNF488, ZNF750, ZNF804B, ZP2, ZYG11A
Column: mmc5.xlsx-Top_1000_regulated_genes-Unnamed_2

Genes (936): ABCA1, ABCB4, ABCC1, ABCC3, ABCG1, ACKR1, ACKR3, ACLY, ACP1, ACTA2, ACTN1, ADA, ADAM10, ADAM15, ADAM28, ADAMDEC1, ADCY2, ADCY7, ADGRE2, ADGRG6, ADGRL4, ADM, ADORA3, AHNAK, AHNAK2, AIDA, AKAP13, ALDOC, ALG13, ALOX5, ANGPT2, ANGPTL2, ANGPTL4, ANK1, ANKMY1, ANKRD40, ANXA1, ANXA13, ANXA4, AOAH, AP1S1, AP1S2, APBB2, APLNR, APOBEC3C, APOBEC3F, APOC1, APOL1, APOL2, APOLD1, ARHGAP22, ARHGAP25, ARHGAP26, ARHGAP33, ARHGAP45, ARHGDIB, ARHGEF10, ARID5A, ARL4C, ARMH3, ARPC1B, ARRB2, ASPH, ASPM, ATAD2, ATG12, ATM, ATP11A, ATP2A3, ATP2B2, AXL, BAK1, BARD1, BARX2, BATF3, BAX, BAZ1A, BCL2, BCL6, BHLHE41, BICD1, BIN2, BIRC3, BIRC5, BMAL1, BMP1, BMP2K, BTN3A2, BTN3A3, BUB1, C1QA, C1QB, C1QTNF3, C1S, C3, C3AR1, CA9, CALCRL, CALD1, CALHM2, CASP1, CAV1, CAV2, CAVIN1, CAVIN3, CBR3, CCDC102B, CCL13, CCL18, CCL20, CCL4, CCL5, CCND1, CCND2, CCNL2, CCR2, CCR5, CCRL2, CD14, CD163, CD180, CD1D, CD2, CD200, CD24, CD247, CD300A, CD36, CD37, CD38, CD4, CD40, CD44, CD47, CD48, CD52, CD53, CD58, CD69, CD70, CD74, CD84, CD86, CD93, CDH11, CDH13, CDH2, CDH4, CDH5, CDH6, CDHR1, CDK17, CDK18, CDK19, CDK5R1, CEBPB, CEMP1, CENPU, CEP295, CEP55, CFAP410, CFD, CGREF1, CHN1, CHST12, CHST15, CHST7, CIITA, CKLF-CMTM1, CLCN4, CLEC11A, CLEC2B, CLEC4A, CLEC7A, CLIC2, CLU, CMC4, CNOT2, CNOT3, COL15A1, COL1A1, COL1A2, COL21A1, COL3A1, COL4A1, COL4A2, COL5A2, COL5A3, COL6A2, COL6A3, COL8A2, COPS7B, CORO1A, COXFA4L2, CP, CPA3, CPE, CRIP1, CRTAM, CSF1R, CSF2RA, CSF2RB, CSPG4, CSTA, CTSS, CTSW, CTSZ, CX3CR1, CXCL10, CXCL11, CXCL13, CXCL9, CXCR4, CXCR6, CYP2J2, CYRIA, DARS1, DAZ4, DCAF17, DCLK1, DCUN1D4, DDB2, DDIT4, DDX23, DDX31, DDX60, DEPP1, DERL1, DIMT1, DIRAS2, DKK3, DLGAP5, DNAJC10, DOC2A, DOCK10, DOCK2, DOCK4, DOCK9, DOK1, DPY19L1, DSTYK, DTL, DUSP1, DUSP4, DZIP3, EDN1, EDN2, EDNRA, EDNRB, EFNA1, EFNA3, EGFR, EGLN3, EHBP1L1, EHD2, ELAVL4, ELF4, ELK3, ELK4, ELMO1, EMC1, EMP3, ENC1, ENO1, ENO2, ENPP2, ENTPD1, ENTREP3, EP400, EPB41L2, EPB41L4A, EPHA3, ERAP2, ERG28, ESM1, EVI2A, EVI2B, EXOC3, EXOC5, EXOC7, F12, FABP5, FABP6, FABP7, FANCG, FANCI, FAP, FAR2, FAS, FBN1, FBXL18, FBXL8, FBXO16, FBXO38, FCER1G, FCGR2A, FCGR2B, FCGR2C, FCGR3B, FCMR, FCN2, FEM1B, FGD6, FGF22, FGFR1, FGR, FHL1, FHL3, FJX1, FKBP10, FKBP11, FLI1, FLT1, FMNL1, FMO2, FN1, FOXJ3, FOXM1, FRZB, FSBP, FSCN1, FSTL1, FXYD5, FYB1, FZD1, GABBR2, GAL3ST1, GAL3ST4, GASK1B, GBP1, GBP2, GCNT1, GGA2, GIMAP4, GIMAP6, GINS3, GIT2, GJA1, GJA4, GLIPR1, GM2A, GMFG, GMIP, GNG11, GNGT1, GNLY, GNRH1, GPER1, GPR171, GPR18, GPR37, GPR4, GPR65, GRIN2D, GRK6, GRM8, GUCA2B, GUCY1B1, GZMH, GZMK, H2AC19, H2AC8, H2BC11, H2BC12, H2BC12L, H2BC17, H3C7, HAPLN1, HAUS5, HCFC1R1, HCK, HCLS1, HEY1, HGF, HHLA2, HIGD1B, HILPDA, HIRIP3, HK2, HLA-B, HLA-C, HLA-DMA, HLA-DPA1, HLA-DPB1, HLA-DQA1, HLA-DQB1, HLA-DRA, HLA-DRB1, HLA-DRB4, HLA-E, HLA-F, HLA-G, HLX, HNRNPD, HNRNPH1, HOPX, HPCAL1, HPSE, HS2ST1, HSF4, HSPA6, HSPB2, HSPB8, HSPG2, ICAM1, ICAM2, IDO1, IER5, IFI16, IFI27, IFI44, IFI44L, IFITM2, IFITM3, IFNAR2, IFNGR1, IGFBP3, IGK, IGSF6, IKZF1, IL10RA, IL12RB2, IL15RA, IL17A, IL1R1, IL1RAP, IL27RA, IL32, IL4R, IL7, IL7R, ING1, INHBA, INHBB, INPP5D, INSIG2, IRAK3, IRF4, ISG15, ISG20, ITGA1, ITGA4, ITGA5, ITGA7, ITGAL, ITGAM, ITGAX, ITGB1, ITGB2, ITGBL1, ITM2A, ITPR3, JCHAIN, JOSD1, KANK3, KCNAB1, KCNE4, KCNJ2, KCNJ8, KCNK3, KCNMA1, KCNN3, KCNV1, KDM3A, KDR, KIF11, KIF18A, KIF20A, KIF20B, KLF6, KLHL11, KLRC4, KLRD1, LAG3, LAIR1, LAMA3, LAMA4, LAMP3, LAPTM5, LAT2, LCAT, LCK, LCMT2, LCP1, LCP2, LDB2, LDHA, LDLRAD4, LEPROTL1, LGALS1, LGALS9, LHFPL6, LILRA2, LILRA6, LILRB1, LILRB2, LILRB3, LIMD2, LINS1, LIPA, LIPC, LMOD1, LOX, LOXL2, LPAR6, LPCAT1, LRRC36, LRRC41, LSP1, LST1, LTC4S, LXN, LY86, LY96, LYL1, LYN, LYZ, LZTS1, MAFB, MAGOHB, MALL, MAP1B, MAP2K5, MAP3K6, MARCKS, MAZ, MBD1, MBNL1, MC2R, MCAM, MCM5, MCM7, MCUB, MEF2C, MELK, MEOX1, MEOX2, MET, MFAP3, MICAL2, MICALL2, MILR1, MIS18BP1, MMP1, MMP14, MNDA, MNX1, MPZL2, MRE11, MROH9, MS4A4A, MS4A6A, MSANTD3-TMEFF1, MSMB, MSR1, MTCL1, MTHFD2, MTMR2, MXRA7, MYBL1, MYC, MYO1F, MYO9B, MYOF, N4BP2L1, NADK, NADSYN1, NAIP, NBN, NCAPG, NCAPG2, NCF1, NCF2, NCF4, NCK1, NCKAP1L, NCOR2, NDC80, NDRG4, NEFL, NEK2, NETO2, NF2, NFKB2, NFKBIE, NFYA, NID1, NID2, NKG7, NLGN1, NLGN4X, NLRP1, NMB, NMI, NMU, NOD2, NOL12, NOL3, NOTCH2, NOTCH4, NPDC1, NPTX2, NR1D1, NR5A2, NRP1, NUDT1, NUP155, NUP50, NUP62, NVL, OAS2, OAS3, OBI1, OGA, OGFOD2, OGFR, OGFRL1, OLFML2B, P2RX7, P2RY13, PAK1, PAQR4, PARP11, PCCA, PCDH17, PCGF1, PCLAF, PCOLCE, PCSK5, PDGFD, PDK1, PDLIM1, PECAM1, PELO, PFKP, PGBD5, PGF, PGK1, PHKA2, PIK3CG, PIK3R3, PIP5K1A, PKM, PKN1, PLA2G7, PLAGL1, PLCB1, PLCB4, PLEC, PLEK, PLEKHF1, PLEKHO1, PLIN2, PLK2, PLOD2, PLP2, PLPP1, PLSCR1, PLVAP, PLXDC1, PLXNA1, PLXNC1, PLXND1, PMAIP1, PML, PMP22, PNMA2, POSTN, POU5F1B, PPFIA4, PPFIBP1, PPIAL4C, PPIL2, PPM1F, PPP1R15A, PPP1R3C, PRC1, PRDM1, PRDX4, PRELP, PRKCB, PROCR, PRR16, PRR3, PRUNE2, PSMB10, PSMB8, PSMB9, PSORS1C1, PTAFR, PTGS1, PTHLH, PTPN12, PTPN22, PTPRA, PTPRC, PTPRE, PTPRM, PXDN, PYCARD, PYGL, RAB23, RAB31, RAB40AL, RAC2, RAD52, RAD54B, RADX, RAMP2, RAP2B, RAPGEF4, RAPGEF5, RAPGEF6, RASGRP2, RASSF2, RASSF4, RAVER2, RBM48, RECQL, REG1A, RESF1, REXO4, RFC2, RFC5, RFTN1, RGCC, RGS1, RGS13, RGS5, RHBDF2, RHOH, RIN3, RNASE6, RNASET2, RND3, RNFT1, RPL39L, RRAD, RRAS, RREB1, RRM2, RSAD2, RTP4, RUBCNL, RUNX3, S100A10, S100A11, S100A8, S1PR1, SACS, SAMHD1, SAMSN1, SAP30, SAR1A, SBNO2, SCARB1, SCD, SCG5, SCGN, SDC3, SDS, SEC23A, SEC61G, SEL1L2, SEL1L3, SELPLG, SEMA6A, SENP7, SERPINB13, SERPINE1, SERPINH1, SEZ6L2, SH2B3, SH2D1A, SHC1, SHMT2, SIGLEC1, SIGLEC8, SKA1, SLA, SLAMF8, SLC15A3, SLC16A1, SLC17A4, SLC1A3, SLC1A4, SLC27A3, SLC2A14, SLC2A3, SLC37A1, SLC38A1, SLC43A3, SLC6A3, SLC6A8, SLC75A1, SLC7A1, SLC9A1, SLCO2B1, SLFN12, SLIT3, SLITRK5, SMARCAL1, SMC4, SMPD2, SNAI1, SNED1, SNX10, SOX11, SP110, SP140, SPAG4, SPARC, SPI1, SPOCK3, SPRY1, SRGN, SSH3, SSPN, SSTR1, ST8SIA4, STAB1, STAT1, STC2, STK10, STMN3, SULT1E1, SWAP70, SYNGR4, SZRD1, TAF9B, TAGLN2, TAP1, TAPBP, TARP, TBC1D22B, TBL1XR1, TBX19, TBXAS1, TCF4, TCP11L1, TEAD4, TENM1, TEX11, TFE3, TFPI2, TGFA, TGFB1, TGFBI, TGFBRAP1, TGM2, THBD, THEMIS2, THOC6, TIE1, TIMP1, TIMP2, TIPIN, TLE1, TLE4, TLR2, TLR3, TLR7, TM4SF1, TM6SF1, TMCC1, TMED2, TMEM140, TMEM204, TMEM45A, TMSB10, TNFAIP3, TNFAIP6, TNFAIP8, TNFRSF10C, TNFRSF1B, TNFRSF25, TNFRSF4, TNFSF11, TNFSF12-TNFSF13, TNKS2, TNS1, TOP2A, TOP3B, TP53I11, TPM1, TPSAB1, TPSB2, TPX2, TRAF2, TRAF3IP2, TRAF3IP3, TRAT1, TREM2, TRIB2, TRIB3, TRIM22, TRIM23, TRIM9, TRIO, TRPA1, TRPM1, TSPAN9, TTK, TUBA1A, TUBB6, TYMP, TYMS, TYROBP, UBD, URI1, USP39, VASH1, VCAM1, VCAN, VCPIP1, VEGFA, VIM, VIP, VNN2, VPS13B, VWA1, VWF, WIPF1, XAF1, XCL1, XCL2, YBX3, YIPF2, YWHAH, ZEB1, ZNF142, ZNF225, ZNF230, ZNF287, ZNF395, ZNF532
Column: mmc5.xlsx-Top_1000_regulated_genes-Unnamed_5

Genes (895): A1CF, ABAT, ABCA4, ABCA8, ABCB1, ABCC2, ABHD14A, ABHD14A-ACY1, ACAA1, ACAD10, ACAD8, ACADSB, ACAT1, ACO1, ACOT1, ACOT11, ACOT13, ACOX2, ACP3, ACP5, ACSF2, ACSM2B, ACSM3, ADAMTS13, ADGB, ADGRV1, ADH1C, ADH6, ADI1, ADRA2C, ADRB1, AFM, AFP, AGR2, AGXT, AHCY, AICDA, AIFM1, AKAP5, AKR1A1, AKR1B10, AKR7A3, ALAD, ALB, ALDH2, ALDH3A2, ALDH4A1, ALDH5A1, ALDH6A1, ALDH8A1, ALDH9A1, ALDOB, ALLC, ALPL, AMPH, AMT, ANGPTL3, ANK2, ANK3, ANKRD1, ANKRD2, ANO10, ANP32D, ANPEP, ANXA9, AOC1, AOX1, AP1M2, APEH, APOA1, APOA4, APOC3, APOD, APOE, APOF, APOH, APOM, APOO, AQP2, AQP3, AQP6, ARG2, ARHGAP24, ARHGEF26, ARL2, ARL4D, ARNT2, ARPP21, ARSF, ASAP3, ASB9, ASCL3, ASIC2, ASPSCR1, ASS1, ATP12A, ATP1A1, ATP1B2, ATP6V0A4, ATP6V0E2, ATP6V1B1, ATP6V1H, ATXN7L1, AUH, AVP, AVPR2, AZGP1, B3GALT2, BAMBI, BCAM, BCAS4, BCKDHB, BDH1, BDH2, BDKRB2, BEX1, BHMT, BHMT2, BMPR1B, BNC1, BPHL, BRDT, BSPRY, BTG2, BTNL8, C14orf132, C1orf115, C3orf18, C5, C7, C9, CA10, CA2, CA4, CA8, CALB1, CALM1, CAND2, CAPN3, CASR, CBARP, CBLC, CCDC170, CCDC181, CCDC30, CCL16, CCL7, CCN6, CCNB1IP1, CCR8, CDADC1, CDC50B, CDH12, CDH16, CDH3, CDH9, CDK5, CDKL1, CEL, CELA3B, CENPS-CORT, CERS4, CFAP46, CHGB, CHL1, CHRDL1, CHRNB2, CHRNG, CHST8, CIDEA, CKMT1A, CKMT2, CLCN1, CLCN5, CLCNKB, CLDN10, CLDN14, CLDN16, CLDN8, CLMN, CLSTN2, CLUH, CLXN, CMA1, CNGA1, CNGB1, CNGB3, CNKSR1, COA7, COBL, COCH, COL4A4, COL4A5, COL4A6, COL9A2, COLEC11, COLQ, CORO2B, COXFA4, CPA1, CPB2, CPN2, CR2, CRABP1, CRHBP, CRIPTO3, CRISP2, CRLF2, CROT, CRYAA, CRYL1, CRYM, CSDC2, CSN2, CSRNP3, CTH, CTNNAL1, CTNNBIP1, CTSG, CTSH, CTSV, CTXND1, CUBN, CWH43, CXCL12, CXCR1, CYFIP2, CYP17A1, CYP20A1, CYP27A1, CYP27B1, CYP2A13, CYP39A1, CYP4A11, CYP4A22, CYP4B1, CYP4F11, CYP4F12, CYP4F2, CYP4F3, CYP4F8, DAB1, DACH1, DAO, DCN, DCXR, DDC, DDN, DDX25, DEFB1, DEPTOR, DGKB, DGKG, DHRS11, DHRS4L2, DHTKD1, DIAPH3, DIO1, DIO3, DIRAS3, DMP1, DNAJC12, DNAJC28, DNASE1, DNASE1L3, DNMT3L, DOCK3, DPEP1, DPP6, DPYS, DSC1, DSP, DUSP26, DUSP9, EAF2, ECHDC3, ECHS1, ECI2, EEIG1, EFHD1, EGF, EHF, EHHADH, EMX1, ENPP1, ENTPD3, ENTPD5, ENTREP2, EPCAM, EPCIP, EPHX2, EPN1, EPN3, EPX, ERC2, ERICH1, ERVMER34-1, ESRRG, ETFB, ETNK2, ETNPPL, ETV4, EVPL, EYA2, EYA3, F11, F2RL2, F3, FAAH, FABP1, FAM107A, FAM169A, FAM171A1, FAT2, FBLN5, FBP1, FBXO2, FBXO21, FCGBP, FDX1, FECH, FERMT1, FGF1, FGF14, FGF6, FGF9, FHIT, FHOD3, FKRP, FLRT1, FMO1, FMO4, FMO5, FNDC8, FOLR3, FOSB, FOXC1, FOXI1, FOXJ1, FOXL2, FOXO4, FPGT-TNNI3K, FTCD, FUT3, FUT6, FXYD6-FXYD2, G0S2, G6PC1, GABRA1, GABRA2, GABRR1, GALK1, GALNT11, GAS2, GATA3, GATM, GBX2, GC, GCDH, GCGR, GCH1, GCHFR, GCM1, GCM2, GDF5, GDPD3, GGH, GHSR, GINS4, GJB1, GK3, GKN1, GLB1L2, GLDC, GLI1, GLRX5, GLS2, GLYAT, GMPR, GNMT, GPC3, GPC5, GPD1, GPD1L, GPHN, GPR162, GPR25, GPR78, GPRC5A, GPX3, GRAMD1B, GRAMD1C, GRB14, GRHL2, GRHPR, GRIK4, GRIP2, GSR, GSTA3, GSTM3, GSTZ1, GTF2A1, H1-1, H2AC17, H2BC13, H2BC15, H4C9, HABP2, HADH, HAGH, HAO1, HAO2, HAS1, HCRTR1, HDHD3, HELLS, HGD, HGFAC, HIBCH, HIGD1A, HMGCL, HMGCS2, HOMER1, HOXA5, HOXA6, HOXB1, HOXB8, HOXD10, HOXD11, HPD, HPGD, HRG, HSD11B2, HSD17B14, HSPA2, HSPB7, HYAL1, HYAL3, IDH1, IFNW1, IFT22, IGF2BP2, IGFBP1, IGFBP2, IHH, IL10, IL13RA2, IL17RB, IL1R2, IL37, INCENP, INPP5J, IQCH, IQGAP2, ITM2C, JHY, KCNAB2, KCNJ1, KCNJ15, KCNK10, KCNK5, KCNN2, KDM4D, KHDC1L, KHK, KIAA0319L, KIF13B, KIF23, KIFC1, KL, KLHL21, KLHL3, KLK1, KLK14, KLK6, KLK7, KLKB1, KMO, KNG1, KNL1, KRT9, KRTAP4-7, L1CAM, LAD1, LGMN, LGSN, LHPP, LHX1, LIME1, LLGL2, LMAN1L, LMO1, LMO3, LPA, LRP2, LRRC19, LRRC2, LTB4R2, LZTS3, MAB21L4, MACROD1, MAGEA8, MAL, MAML3, MAN1C1, MATN4, MBOAT2, MC5R, MCOLN3, MEFV, MEST, MFHAS1, MFSD12, MIA, MISP, MKRN3, MLXIPL, MME, MOCS2, MPC1, MPHOSPH8, MPPED2, MRAS, MROH7, MRPL34, MSLN, MSRA, MSRB1, MST1, MT1E, MT1F, MT1H, MT1HL1, MT1M, MT1X, MT2A, MTSS2, MTTP, MUC1, MUC13, MYH10, MYH8, MYO3A, MYOM2, NAALAD2, NAP1L2, NAP1L3, NAT2, NAV2, NDNF, NDUFS1, NECAB2, NEFH, NELL1, NES, NEUROG3, NHERF4, NHLH1, NINL, NKX2-8, NLGN3, NLRP2, NOL4, NOX4, NPEPL1, NPHS1, NPHS2, NPL, NPY, NQO2, NR0B2, NR1I3, NR2F1, NR3C2, NTSR1, NUAK2, NUDT4B, NUDT6, OAT, OGDH, OGDHL, OLFM4, OPLAH, OR2F1, OVOL1, OXCT1, OXCT2, OXT, PACSIN3, PAK6, PALM, PAPPA, PAQR5, PARM1, PBLD, PBOV1, PC, PCBD1, PCCB, PCDH9, PCDHA10, PCDHB8, PCK1, PCK2, PCP4, PCSK1N, PCYOX1, PCYT2, PDE1A, PDGFRL, PDHB, PDZK1, PDZK1IP1, PDZRN3, PEBP1, PEG3, PEPD, PFN2, PGAM2, PGP, PGPEP1, PHGDH, PHYH, PHYHIP, PIK3C2G, PINLYP, PIPOX, PIWIL1, PKD2L2, PLAC1, PLAG1, PLCG2, PLCH2, PLCL1, PLEKHA6, PLEKHB1, PLG, PLLP, PLPPR1, PMFBP1, PNMA8A, PNP, PNPLA3, POLDIP2, POPDC3, POU1F1, POU6F2, PPARGC1A, PPM1E, PPM1H, PPP1R16B, PPP1R1A, PRDM12, PRKN, PRLR, PROC, PRODH2, PROX1, PROZ, PRR15L, PRR5-ARHGAP8, PRRG2, PRSS8, PSAT1, PSG5, PTCD2, PTGDS, PTGFR, PTH1R, PTPN13, PTPN3, PTPRD, PTPRO, PTPRT, PVALB, PXMP2, PYGB, QDPR, QPRT, RAB17, RAB25, RAB29, RAB3A, RAB40A, RALYL, RAP1GAP2, RAPSN, RASL11B, RBM34, RBM47, RBMY1J, REEP2, REN, RENBP, RERGL, RGN, RHBG, RHCG, RHOBTB2, RIBC2, RIDA, RIMBP2, RIMS1, RNF43, ROR2, RPL3L, RSPH14, S100A2, SAMD14, SCAI, SCAMP4, SCGB1A1, SCGB2A1, SCN2A, SCN3A, SCNN1B, SCPEP1, SEBOX, SEC31B, SELENBP1, SEMA6C, SEMA6D, SERPINA10, SERPINA5, SERPINA6, SERPINB10, SFRP1, SGK2, SH3BGR, SH3GL2, SH3YL1, SHC3, SIGIRR, SIM1, SIRT4, SIX3, SLC12A1, SLC12A3, SLC12A5, SLC12A6, SLC12A8, SLC13A1, SLC13A2, SLC13A3, SLC14A1, SLC15A2, SLC16A10, SLC16A7, SLC17A1, SLC19A2, SLC22A11, SLC22A13, SLC22A3, SLC22A6, SLC22A7, SLC22A8, SLC25A10, SLC25A5, SLC26A4, SLC27A2, SLC27A6, SLC29A2, SLC34A1, SLC38A4, SLC39A4, SLC3A2, SLC44A4, SLC4A1, SLC4A8, SLC50A1, SLC5A12, SLC5A2, SLC5A5, SLC6A16, SLC6A4, SLC7A7, SLC7A8, SLC7A9, SLCO1B1, SLIT2, SMO, SMPDL3B, SNPH, SOAT2, SOBP, SORD, SOSTDC1, SOX30, SPAG5, SPHK2, SPIN2A, SPINK1, SPOCK1, SPTBN2, SPTBN4, SSTR3, SSUH2, ST18, ST3GAL1, ST3GAL4, ST6GALNAC2, STAP1, STEAP4, STIMATE, STRA6, STUM, SUCLG1, SUCLG2, SUGCT, SULT1C2, SUOX, SUSD4, SYNGR3, SYNPO2L, SYT2, TAC1, TAGLN3, TBC1D13, TBCEL, TBX3, TCEAL2, TCF21, TCIM, TEAD1, TENM3, TENM4, TERT, TEX264, TFAP2B, TFCP2L1, TFDP3, TG, TGFBR3, TGM1, THY1, TKFC, TLN2, TM4SF5, TM7SF2, TMPRSS2, TMPRSS4, TNFSF15, TNNC1, TNNI1, TNNT2, TOX3, TP73, TPSD1, TREH, TRPM4, TRPM6, TRPV5, TRPV6, TSKU, TSPAN8, TSPYL5, TST, TUBAL3, TUBB1, TUBB2A, TUBB2B, TULP1, TYRP1, UBE2O, UCHL1, UGT1A1, UGT2A2, UGT2B28, UMOD, UNC119, UPB1, UQCRC1, UQCRFS1, USP9Y, VIL1, VNN1, VSTM4, VTCN1, WIF1, WNT10B, WNT7B, WT1, XPNPEP2, ZDHHC14, ZG16, ZGPAT, ZNF135, ZNF165, ZNF343, ZNF385D, ZNF428, ZNF780B, ZNF81, ZNF91, ZNHIT2
Column: mmc5.xlsx-Top_1000_regulated_genes-Unnamed_7

Paper: PMC10966709 (part 1 of 3)
